Source: Rummagene, which extracts columns of genes from supplementary tables. Genes are given as human symbols even where the study used another organism, and not in the table's order.

Genes (9): PCDHGA12 MAPK1 ZC3H6 KMT2D CASP8 FAT1 PCDHA9 FBXW7 PIK3CA
Column: NIHMS1607577-supplement-2.xlsx-Supplementary_Table_3a-Description_of_mutations_accumulated_in_the_significantly_mutated_genes
Caption: Kampala. Of these, 118 comprised our discovery cohort and 89 comprised our extension cohort (**Supplementary Tables 1**)

Genes (11): KMT2D MAPK1 PCDHA9 PCDHGA12 ZNF750 ZC3H6 FBXW7 CASP8 PSPC1 FAT1 PIK3CA
Column: NIHMS1607577-supplement-2.xlsx-Supplementary_Table_3b-Description_of_mutations_accumulated_in_the_significantly_mutated_genes
Caption: Kampala. Of these, 118 comprised our discovery cohort and 89 comprised our extension cohort (**Supplementary Tables 1**)

Genes (103): DNMT1 PHF8 TAF6L YY1 SUPT6H SMARCAD1 ATRX ZMYND8 KMT2C PHIP KDM4C MSL3 EP300 TAF1 EED BRD8 SMARCD3 PYGO2 CHD1 YEATS2 HDAC10 KAT2A HDAC6 EYA3 KAT8 HDAC3 BAZ1A SMARCA2 KAT2B SETD2 RSF1 MTF2 SMARCA4 CECR2 TAF9 KDM4A SMARCA1 TFPT SUPT5H BRD2 MDM2 NSD3 SUV39H1 HDAC5 BRD3 PHF20 SIRT7 RBBP5 CHD4 DOT1L KMT2A TAF5L CDYL BRWD1 HDAC9 TRIM33 CHD8 KDM2B KAT6A PRDM7 EZH2 CARM1 BRD7 CBX7 CREBBP SETD1A TBL1X KMT2E ZMYND11 EHMT2 RNF20 CHD3 SETD1B CHD2 HCFC1 CBX6 HDAC4 KAT6B CBX4 TAF1L INO80 EP400 ARID1A BAZ1B CTR9 KDM5A PCGF2 TRRAP MTA2 HDAC2 UBE2B BAZ2B BRD4 SCMH1 CBX2 ING3 KDM5B EZH1 CHD6 SMARCD1 HDAC7 JAK2 RUVBL1
Column: NIHMS1607577-supplement-2.xlsx-Supplementary_Table_4a-Supplementary_Table_4a; NIHMS1607577-supplement-2.xlsx-Supplementary_Table_4b-Supplementary_Table_4b
Caption: Kampala. Of these, 118 comprised our discovery cohort and 89 comprised our extension cohort (**Supplementary Tables 1**)

Genes (9): CLPSL1 BIRC3 DNAH6 FGF10 MYOM1 ELF5 RUNX1 GRB7 CYP2J2
Column: NIHMS1607577-supplement-2.xlsx-Supplementary_Table_5a_HIV__Amp-Unnamed_5
Caption: Kampala. Of these, 118 comprised our discovery cohort and 89 comprised our extension cohort (**Supplementary Tables 1**)

Genes (8): GHR DLGAP1 GGCX CAPRIN1 YAP1 CBR1 JUN PNMT
Column: NIHMS1607577-supplement-2.xlsx-Supplementary_Table_5a_HIV__Amp-Unnamed_6
Caption: Kampala. Of these, 118 comprised our discovery cohort and 89 comprised our extension cohort (**Supplementary Tables 1**)

Genes (9): HOXD1 PDHX MAT2A HMGCS1 CBR3 TACSTD2 CEP126 TCAP LPIN2
Column: NIHMS1607577-supplement-2.xlsx-Supplementary_Table_5a_HIV__Amp-Unnamed_7
Caption: Kampala. Of these, 118 comprised our discovery cohort and 89 comprised our extension cohort (**Supplementary Tables 1**)

Genes (9): CFAP300 ISL1 MYL12A ABTB2 HOXD3 STARD3 DYRK1A NFIA SFTPB
Column: NIHMS1607577-supplement-2.xlsx-Supplementary_Table_5a_HIV__Amp-Unnamed_8
Caption: Kampala. Of these, 118 comprised our discovery cohort and 89 comprised our extension cohort (**Supplementary Tables 1**)

Genes (10): TMEM123 MYL12B HOXD4 AHCY OXCT1 VAMP8 ERG IKZF3 EHF PGM1
Column: NIHMS1607577-supplement-2.xlsx-Supplementary_Table_5a_HIV__Amp-Unnamed_9
Caption: Kampala. Of these, 118 comprised our discovery cohort and 89 comprised our extension cohort (**Supplementary Tables 1**)

Genes (9): ANGPTL5 APIP ETS2 SUCLG1 USP1 HOXD8 SELENOP MIEN1 ASIP
Column: NIHMS1607577-supplement-2.xlsx-Supplementary_Table_5a_HIV__Amp-Unnamed_10
Caption: Kampala. Of these, 118 comprised our discovery cohort and 89 comprised our extension cohort (**Supplementary Tables 1**)

Genes (8): ZBTB35 HLCS PGAP3 BCL2L1 HOXD9 PATJ ST3GAL5 NAT10
Column: NIHMS1607577-supplement-2.xlsx-Supplementary_Table_5a_HIV__Amp-Unnamed_11
Caption: Kampala. Of these, 118 comprised our discovery cohort and 89 comprised our extension cohort (**Supplementary Tables 1**)

Genes (6): HOXD10 KCNJ6 ITGB3BP PAIP1 TMSB10 ENTPD6
Column: NIHMS1607577-supplement-2.xlsx-Supplementary_Table_5a_HIV__Amp-Unnamed_12
Caption: Kampala. Of these, 118 comprised our discovery cohort and 89 comprised our extension cohort (**Supplementary Tables 1**)

Genes (7): HOXD11 MRPS30 DNMT3B GNLY KCNJ15 FOXD3 AANAT
Column: NIHMS1607577-supplement-2.xlsx-Supplementary_Table_5a_HIV__Amp-Unnamed_13
Caption: Kampala. Of these, 118 comprised our discovery cohort and 89 comprised our extension cohort (**Supplementary Tables 1**)

Genes (7): ACOX1 E2F1 TGOLN2 ANGPTL3 NNT HOXD12 SIM2
Column: NIHMS1607577-supplement-2.xlsx-Supplementary_Table_5a_HIV__Amp-Unnamed_14
Caption: Kampala. Of these, 118 comprised our discovery cohort and 89 comprised our extension cohort (**Supplementary Tables 1**)

Genes (8): FBXO4 HOXD13 USP39 ACTG1 ACTL6A FOXS1 TTC3 ALG6
Column: NIHMS1607577-supplement-2.xlsx-Supplementary_Table_5a_HIV__Amp-Unnamed_15
Caption: Kampala. Of these, 118 comprised our discovery cohort and 89 comprised our extension cohort (**Supplementary Tables 1**)

Genes (8): AHSG CHAF1B GGT7 BIRC5 CCL28 VAMP5 NFE2L2 HOOK1
Column: NIHMS1607577-supplement-2.xlsx-Supplementary_Table_5a_HIV__Amp-Unnamed_16
Caption: Kampala. Of these, 118 comprised our discovery cohort and 89 comprised our extension cohort (**Supplementary Tables 1**)

Genes (8): GSS APOD PSMG1 IMMT TMEM267 APOH AGPS L1TD1
Column: NIHMS1607577-supplement-2.xlsx-Supplementary_Table_5a_HIV__Amp-Unnamed_17
Caption: Kampala. Of these, 118 comprised our discovery cohort and 89 comprised our extension cohort (**Supplementary Tables 1**)

Genes (8): POLR1A BCHE MTX2 FGGY DOP1B PARP8 ARHGDIA HCK
Column: NIHMS1607577-supplement-2.xlsx-Supplementary_Table_5a_HIV__Amp-Unnamed_18
Caption: Kampala. Of these, 118 comprised our discovery cohort and 89 comprised our extension cohort (**Supplementary Tables 1**)

Genes (6): EMB BCL6 RNF181 PDE11A ID1 CACNG1
Column: NIHMS1607577-supplement-2.xlsx-Supplementary_Table_5a_HIV__Amp-Unnamed_19
Caption: Kampala. Of these, 118 comprised our discovery cohort and 89 comprised our extension cohort (**Supplementary Tables 1**)

Genes (7): CD7 EIF6 BDH1 LNPK VPS26C TM2D1 MRPL35
Column: NIHMS1607577-supplement-2.xlsx-Supplementary_Table_5a_HIV__Amp-Unnamed_20
Caption: Kampala. Of these, 118 comprised our discovery cohort and 89 comprised our extension cohort (**Supplementary Tables 1**)

Genes (8): EFCAB7 CD79B IFT70A AP2M1 NIM1K MORC3 RETSAT PLAGL2
Column: NIHMS1607577-supplement-2.xlsx-Supplementary_Table_5a_HIV__Amp-Unnamed_21
Caption: Kampala. Of these, 118 comprised our discovery cohort and 89 comprised our extension cohort (**Supplementary Tables 1**)

Genes (7): PTCD3 PYGB CDK3 CLDN14 CLCN2 RIMOC1 ATG4C
Column: NIHMS1607577-supplement-2.xlsx-Supplementary_Table_5a_HIV__Amp-Unnamed_22
Caption: Kampala. Of these, 118 comprised our discovery cohort and 89 comprised our extension cohort (**Supplementary Tables 1**)

Genes (8): HNRNPA3 CPN2 DOCK7 PLCXD3 PIGP KDM3A SNTA1 CSH1
Column: NIHMS1607577-supplement-2.xlsx-Supplementary_Table_5a_HIV__Amp-Unnamed_23
Caption: Kampala. Of these, 118 comprised our discovery cohort and 89 comprised our extension cohort (**Supplementary Tables 1**)

Genes (8): EVX2 CSH2 MYSM1 HCN1 RIPPLY3 CRYGS KCMF1 EIF2S2
Column: NIHMS1607577-supplement-2.xlsx-Supplementary_Table_5a_HIV__Amp-Unnamed_24
Caption: Kampala. Of these, 118 comprised our discovery cohort and 89 comprised our extension cohort (**Supplementary Tables 1**)

Genes (7): CBFA2T2 DGKG BRWD1 REEP1 OMA1 C5orf34 CSHL1
Column: NIHMS1607577-supplement-2.xlsx-Supplementary_Table_5a_HIV__Amp-Unnamed_25
Caption: Kampala. Of these, 118 comprised our discovery cohort and 89 comprised our extension cohort (**Supplementary Tables 1**)

Genes (7): C1orf87 TCF7L1 SETD4 CSNK1D KIF3B ANXA2R DLG1
Column: NIHMS1607577-supplement-2.xlsx-Supplementary_Table_5a_HIV__Amp-Unnamed_26
Caption: Kampala. Of these, 118 comprised our discovery cohort and 89 comprised our extension cohort (**Supplementary Tables 1**)

Genes (5): TM9SF4 KANK4 DVL3 ELMOD3 SLC25A10
Column: NIHMS1607577-supplement-2.xlsx-Supplementary_Table_5a_HIV__Amp-Unnamed_27
Caption: Kampala. Of these, 118 comprised our discovery cohort and 89 comprised our extension cohort (**Supplementary Tables 1**)

Genes (12): ACVR1B ATP6V1G2 GCGR NFRKB ACRV1 DMRTA1 BAGE5 EFNA5 CASP3 ELF1 CCR6 CA5A
Column: NIHMS1607577-supplement-2.xlsx-Supplementary_Table_5b_HIV__Del-Unnamed_9
Caption: Kampala. Of these, 118 comprised our discovery cohort and 89 comprised our extension cohort (**Supplementary Tables 1**)

Genes (12): FER ESD UTS2R BAK1 CBFA2T3 ACVRL1 ST14 BAGE4 APLP2 DCTD ESR1 TUSC1
Column: NIHMS1607577-supplement-2.xlsx-Supplementary_Table_5b_HIV__Del-Unnamed_10
Caption: Kampala. Of these, 118 comprised our discovery cohort and 89 comprised our extension cohort (**Supplementary Tables 1**)

Genes (11): BAGE3 BARX2 KCNN2 ADCY6 GPS1 FUCA2 CFB F11 FOXO1 APOA1 CDH13
Column: NIHMS1607577-supplement-2.xlsx-Supplementary_Table_5b_HIV__Del-Unnamed_11
Caption: Kampala. Of these, 118 comprised our discovery cohort and 89 comprised our extension cohort (**Supplementary Tables 1**)

Genes (10): C2 ACSL1 FOXK2 ABCD2 APOA4 LNPEP ARHGAP32 MLNR CDH15 GPR31
Column: NIHMS1607577-supplement-2.xlsx-Supplementary_Table_5b_HIV__Del-Unnamed_12
Caption: Kampala. Of these, 118 comprised our discovery cohort and 89 comprised our extension cohort (**Supplementary Tables 1**)

Genes (10): MAN2A1 FAT1 ADAMTS8 MAFG COX4I1 GRM1 AMHR2 GTF2F2 C4A APOC3
Column: NIHMS1607577-supplement-2.xlsx-Supplementary_Table_5b_HIV__Del-Unnamed_13
Caption: Kampala. Of these, 118 comprised our discovery cohort and 89 comprised our extension cohort (**Supplementary Tables 1**)

Genes (11): POTED ARCN1 P4HB C4B HTR2A AQP2 MCC ZBTB44 HIVEP2 CYBA FRG1
Column: NIHMS1607577-supplement-2.xlsx-Supplementary_Table_5b_HIV__Del-Unnamed_14
Caption: Kampala. Of these, 118 comprised our discovery cohort and 89 comprised our extension cohort (**Supplementary Tables 1**)

Genes (11): LCP1 ATM PAM AQP5 ACTA2 IGF2R CDKN1A GPM6A PRDM10 PYCR1 DPEP1
Column: NIHMS1607577-supplement-2.xlsx-Supplementary_Table_5b_HIV__Del-Unnamed_15
Caption: Kampala. Of these, 118 comprised our discovery cohort and 89 comprised our extension cohort (**Supplementary Tables 1**)

Genes (11): FAS FXYD2 CDSN AQP6 PCYT2 SRP19 HMGB2 KIF25 MAB21L1 TP53AIP1 FANCA
Column: NIHMS1607577-supplement-2.xlsx-Supplementary_Table_5b_HIV__Del-Unnamed_16
Caption: Kampala. Of these, 118 comprised our discovery cohort and 89 comprised our extension cohort (**Supplementary Tables 1**)

Genes (11): ST8SIA4 SMAD9 LPA TMEM45B CLIC1 ARL3 CXCR5 RAC3 ARF3 FOXF1 HPGD
Column: NIHMS1607577-supplement-2.xlsx-Supplementary_Table_5b_HIV__Del-Unnamed_17
Caption: Kampala. Of these, 118 comprised our discovery cohort and 89 comprised our extension cohort (**Supplementary Tables 1**)

Genes (10): BMPR1A RFNG CLPS RB1 ATF1 MAS1 FOXL1 ADAMTS15 CBL REEP5
Column: NIHMS1607577-supplement-2.xlsx-Supplementary_Table_5b_HIV__Del-Unnamed_18
Caption: Kampala. Of these, 118 comprised our discovery cohort and 89 comprised our extension cohort (**Supplementary Tables 1**)

Genes (12): ATP5MC2 CD3D AAMP FOXC2 COL11A2 NREP ING2 ACACA MAP3K4 ENTPD1 MRPL12 RFC3
Column: NIHMS1607577-supplement-2.xlsx-Supplementary_Table_5b_HIV__Del-Unnamed_19
Caption: Kampala. Of these, 118 comprised our discovery cohort and 89 comprised our extension cohort (**Supplementary Tables 1**)

Genes (11): ASIC2 RFXAP SECTM1 ACADL CD3E CHUK IRF2 ATF6B AFDN BICD1 GALNS
Column: NIHMS1607577-supplement-2.xlsx-Supplementary_Table_5b_HIV__Del-Unnamed_20
Caption: Kampala. Of these, 118 comprised our discovery cohort and 89 comprised our extension cohort (**Supplementary Tables 1**)

Genes (13): NMBR SNX19 CD3G AGXT PJA2 TPT1 ACLY TBCD DRC4 ABCC2 CACNB3 KLKB1 MAPK14
Column: NIHMS1607577-supplement-2.xlsx-Supplementary_Table_5b_HIV__Del-Unnamed_21
Caption: Kampala. Of these, 118 comprised our discovery cohort and 89 comprised our extension cohort (**Supplementary Tables 1**)

Genes (13): CSNK2B CHEK1 SLC16A3 MTNR1A PPIP5K2 ALPI COL17A1 OPRM1 TRPC4 CCNT1 ADRA1B GCSH AP2B1
Column: NIHMS1607577-supplement-2.xlsx-Supplementary_Table_5b_HIV__Del-Unnamed_22
Caption: Kampala. Of these, 118 comprised our discovery cohort and 89 comprised our extension cohort (**Supplementary Tables 1**)

Genes (13): PRKN HGS ADRB2 TLR3 TNFSF11 ALPP CRYAB ERAP1 HSBP1 CNTN1 CYP21A2 ALDOC COX15
Column: NIHMS1607577-supplement-2.xlsx-Supplementary_Table_5b_HIV__Del-Unnamed_23
Caption: Kampala. Of these, 118 comprised our discovery cohort and 89 comprised our extension cohort (**Supplementary Tables 1**)

Genes (11): VEGFC ALYREF COL2A1 PCMT1 SUCLA2 HSD17B2 CPN1 DDX6 ANXA6 ALPG AOC2
Column: NIHMS1607577-supplement-2.xlsx-Supplementary_Table_5b_HIV__Del-Unnamed_24
Caption: Kampala. Of these, 118 comprised our discovery cohort and 89 comprised our extension cohort (**Supplementary Tables 1**)

Genes (13): TSC22D1 DAXX ATOX1 PDCD2 GLRA3 GIN1 CYP2C19 ARL4D ATIC DDX10 RAB40B EIF4B IRF8
Column: NIHMS1607577-supplement-2.xlsx-Supplementary_Table_5b_HIV__Del-Unnamed_25
Caption: Kampala. Of these, 118 comprised our discovery cohort and 89 comprised our extension cohort (**Supplementary Tables 1**)

Genes (13): BNIP1 CELA1 NARF ATP5MC1 DNAH8 CYP2C8 PLAGL1 CCNA1 MAF SORBS2 RIOK2 DLAT KIF1A
Column: NIHMS1607577-supplement-2.xlsx-Supplementary_Table_5b_HIV__Del-Unnamed_26
Caption: Kampala. Of these, 118 comprised our discovery cohort and 89 comprised our extension cohort (**Supplementary Tables 1**)

Genes (13): DXO CYP2C9 DPAGT1 CAMK2A SAP30 DCXR PLG BARD1 ATP6V0A1 MC1R GPD1 DCLK1 EPB41L4A
Column: NIHMS1607577-supplement-2.xlsx-Supplementary_Table_5b_HIV__Del-Unnamed_27
Caption: Kampala. Of these, 118 comprised our discovery cohort and 89 comprised our extension cohort (**Supplementary Tables 1**)

Genes (13): ITM2B CAMLG ANAPC11 PSMB1 FANCE BLMH HAND2 NR4A1 CYP2C18 DRD2 ERAP2 BCS1L MVD
Column: NIHMS1607577-supplement-2.xlsx-Supplementary_Table_5b_HIV__Del-Unnamed_28
Caption: Kampala. Of these, 118 comprised our discovery cohort and 89 comprised our extension cohort (**Supplementary Tables 1**)

Genes (13): MTRF1 RPS6KA2 BRCA1 SIRT7 HNRNPA1 CANX CHMP1A FKBP5 BOK ADAM29 FBXL17 ETS1 CYP17A1
Column: NIHMS1607577-supplement-2.xlsx-Supplementary_Table_5b_HIV__Del-Unnamed_29
Caption: Kampala. Of these, 118 comprised our discovery cohort and 89 comprised our extension cohort (**Supplementary Tables 1**)

Genes (13): SLC22A1 GLO1 PLCG2 CHRND YTHDC2 WDR45B SCRG1 FDX1 CCNG1 LPAR6 HOXC4 FMNL1 CYP26A1
Column: NIHMS1607577-supplement-2.xlsx-Supplementary_Table_5b_HIV__Del-Unnamed_30
Caption: Kampala. Of these, 118 comprised our discovery cohort and 89 comprised our extension cohort (**Supplementary Tables 1**)

Genes (13): DUS1L NUDT12 DNTT RPL13 HOXC5 GLP1R CD14 SLC25A15 SLC22A3 FLI1 CA4 CHRNG DUX4
Column: NIHMS1607577-supplement-2.xlsx-Supplementary_Table_5b_HIV__Del-Unnamed_31
Caption: Kampala. Of these, 118 comprised our discovery cohort and 89 comprised our extension cohort (**Supplementary Tables 1**)

Genes (13): LHFPL6 HOXC6 SLC22A2 FN3K TSSK1B FGF8 SLC37A4 CACNB1 CD74 GRM4 COL4A3 FAM149A SPG7
Column: NIHMS1607577-supplement-2.xlsx-Supplementary_Table_5b_HIV__Del-Unnamed_32
Caption: Kampala. Of these, 118 comprised our discovery cohort and 89 comprised our extension cohort (**Supplementary Tables 1**)

Genes (13): MRPS31 CDC25C GLUD1 HLA-B SOD2 ASPSCR1 HOXC8 FBXO8 COL4A4 GAN CDC6 TSLP GRIK4
Column: NIHMS1607577-supplement-2.xlsx-Supplementary_Table_5b_HIV__Del-Unnamed_33
Caption: Kampala. Of these, 118 comprised our discovery cohort and 89 comprised our extension cohort (**Supplementary Tables 1**)

Genes (12): CYBC1 SLC7A5 CDC27 GOT1 GUCY1A2 COL6A3 POSTN CDX1 MACIR HOXC9 TBXT HLA-C
Column: NIHMS1607577-supplement-2.xlsx-Supplementary_Table_5b_HIV__Del-Unnamed_34
Caption: Kampala. Of these, 118 comprised our discovery cohort and 89 comprised our extension cohort (**Supplementary Tables 1**)

Genes (13): GRID1 HLA-DMA CHAD SLC25A46 HOXC10 TBP CDK10 CPS1 FN3KRP CLTB WBP4 PDLIM3 H2AX
Column: NIHMS1607577-supplement-2.xlsx-Supplementary_Table_5b_HIV__Del-Unnamed_35
Caption: Kampala. Of these, 118 comprised our discovery cohort and 89 comprised our extension cohort (**Supplementary Tables 1**)

Genes (12): HLA-DMB CLTC HELLS MBTPS1 HOXC11 AKAP11 CREB1 GALNT7 OGFOD3 CSF1R HMBS TCP1
Column: NIHMS1607577-supplement-2.xlsx-Supplementary_Table_5b_HIV__Del-Unnamed_36
Caption: Kampala. Of these, 118 comprised our discovery cohort and 89 comprised our extension cohort (**Supplementary Tables 1**)

Genes (12): CLDN22 HLA-DOA TAF1C CRYBA2 ZNF750 CCR7 HSPA8 EXOSC8 SLCO6A1 HHEX HOXC12 CSF2
Column: NIHMS1607577-supplement-2.xlsx-Supplementary_Table_5b_HIV__Del-Unnamed_37
Caption: Kampala. Of these, 118 comprised our discovery cohort and 89 comprised our extension cohort (**Supplementary Tables 1**)

Genes (12): FNDC3A CSNK1A1 STARD4 CRYGA CNP USP10 HSPB2 DYNLT2 NEIL3 HOXC13 TLX1 HLA-DOB
Column: NIHMS1607577-supplement-2.xlsx-Supplementary_Table_5b_HIV__Del-Unnamed_38
Caption: Kampala. Of these, 118 comprised our discovery cohort and 89 comprised our extension cohort (**Supplementary Tables 1**)

Genes (14): IGFBP6 HPS1 NKX2-5 UFSP2 HTR3A ACHE HLA-DPA1 DYNLT1 CRYGB VPS9D1 WDR36 PPP1R27 COL1A1 VWA8
Column: NIHMS1607577-supplement-2.xlsx-Supplementary_Table_5b_HIV__Del-Unnamed_39
Caption: Kampala. Of these, 118 comprised our discovery cohort and 89 comprised our extension cohort (**Supplementary Tables 1**)

Genes (14): HTR7 CDKN2AIP THBS2 ACTB ZC3H13 HLA-DPB1 CTNNA1 CRYGC ITGB7 QTGAL KIAA0513 IL10RA DCP2 COX11
Column: NIHMS1607577-supplement-2.xlsx-Supplementary_Table_5b_HIV__Del-Unnamed_40
Caption: Kampala. Of these, 118 comprised our discovery cohort and 89 comprised our extension cohort (**Supplementary Tables 1**)

Genes (12): NOTUM IDE CPD KRT1 SPART UTRN ADCY1 DBN1 IL18 PIEZO1 LIX1 CRYGD
Column: NIHMS1607577-supplement-2.xlsx-Supplementary_Table_5b_HIV__Del-Unnamed_41
Caption: Kampala. Of these, 118 comprised our discovery cohort and 89 comprised our extension cohort (**Supplementary Tables 1**)

Genes (13): DIAPH1 CRHR1 STT3A LRCH1 RGMB KRT2 CYP27A1 ADCYAP1R1 ATP2C2 HLA-DQA1 EZR LRP2BP IFIT2
Column: NIHMS1607577-supplement-2.xlsx-Supplementary_Table_5b_HIV__Del-Unnamed_42
Caption: Kampala. Of these, 118 comprised our discovery cohort and 89 comprised our extension cohort (**Supplementary Tables 1**)

Genes (14): KCNJ1 FAM174A STOX2 CRYBA1 DES IFIT1 LRRC45 AEBP1 HLA-DQA2 KRT3 CLEC3A NUFIP1 DOCK2 VIP
Column: NIHMS1607577-supplement-2.xlsx-Supplementary_Table_5b_HIV__Del-Unnamed_43
Caption: Kampala. Of these, 118 comprised our discovery cohort and 89 comprised our extension cohort (**Supplementary Tables 1**)

Genes (14): DPYSL3 KCNJ5 SLCO4C1 CFAP97 DTYMK CSF3 NBEA HLA-DQB1 MYADML2 KRT4 AHR EPM2A MPHOSPH6 IFIT3
Column: NIHMS1607577-supplement-2.xlsx-Supplementary_Table_5b_HIV__Del-Unnamed_44
Caption: Kampala. Of these, 118 comprised our discovery cohort and 89 comprised our extension cohort (**Supplementary Tables 1**)

Genes (13): DHX8 EPHA4 VWA5A KRT5 AKR1B1 EMC8 NPB KIF11 HLA-DQB2 DRD1 PEX3 SPCS3 RGCC
Column: NIHMS1607577-supplement-2.xlsx-Supplementary_Table_5b_HIV__Del-Unnamed_45
Caption: Kampala. Of these, 118 comprised our discovery cohort and 89 comprised our extension cohort (**Supplementary Tables 1**)

Genes (14): MCAM AMPH ERBB4 KRT6A SLC26A2 RNASET2 TRAPPC11 TUBB3 CCDC57 LIPA MED4 DLX3 TMEM232 HLA-DRA
Column: NIHMS1607577-supplement-2.xlsx-Supplementary_Table_5b_HIV__Del-Unnamed_46
Caption: Kampala. Of these, 118 comprised our discovery cohort and 89 comprised our extension cohort (**Supplementary Tables 1**)

Genes (13): AOAH PRDM7 DNAJC15 STX11 DLX4 HLA-DRB1 ACSL3 KMT2A HBEGF HEXD NDUFB8 KRT6B CENPU
Column: NIHMS1607577-supplement-2.xlsx-Supplementary_Table_5b_HIV__Del-Unnamed_47
Caption: Kampala. Of these, 118 comprised our discovery cohort and 89 comprised our extension cohort (**Supplementary Tables 1**)

Genes (12): MON1B NFKB2 NCAM1 METRNL ALG5 KRT7 HLA-DRB5 DUSP3 DUSP1 SYNJ2 AQP1 FN1
Column: NIHMS1607577-supplement-2.xlsx-Supplementary_Table_5b_HIV__Del-Unnamed_48
Caption: Kampala. Of these, 118 comprised our discovery cohort and 89 comprised our extension cohort (**Supplementary Tables 1**)

Genes (12): KRT8 ARF5 UFM1 GBX2 ARL16 ERBB2 LATS1 TCF25 EBF1 PAX2 WWC2 NFRKB
Column: NIHMS1607577-supplement-2.xlsx-Supplementary_Table_5b_HIV__Del-Unnamed_49
Caption: Kampala. Of these, 118 comprised our discovery cohort and 89 comprised our extension cohort (**Supplementary Tables 1**)

Genes (13): ZCCHC14 EGR1 ETV4 HMGA1 ASL SOHLH2 NNMT PDE6C QKI KRT18 GPC1 CEP44 MCRIP1
Column: NIHMS1607577-supplement-2.xlsx-Supplementary_Table_5b_HIV__Del-Unnamed_50
Caption: Kampala. Of these, 118 comprised our discovery cohort and 89 comprised our extension cohort (**Supplementary Tables 1**)

Genes (12): NPAT HSPA1A PGAM1 KRT81 ETF1 CMKLR2 EVI2A ASNS ENOX1 WTAP GSE1 SNX25
Column: NIHMS1607577-supplement-2.xlsx-Supplementary_Table_5b_HIV__Del-Unnamed_51
Caption: Kampala. Of these, 118 comprised our discovery cohort and 89 comprised our extension cohort (**Supplementary Tables 1**)

Genes (12): TEX19 AKAP12 AZGP1 PITX3 NRGN NUDT15 GPR35 F12 KRT82 ATMIN EVI2B HSPA1B
Column: NIHMS1607577-supplement-2.xlsx-Supplementary_Table_5b_HIV__Del-Unnamed_52
Caption: Kampala. Of these, 118 comprised our discovery cohort and 89 comprised our extension cohort (**Supplementary Tables 1**)

Genes (12): OPN1SW GPALPP1 KRT83 FABP6 EZH1 COTL1 HDLBP PHACTR2 WDR17 HSPA1L OPCML PPP1R3C
Column: NIHMS1607577-supplement-2.xlsx-Supplementary_Table_5b_HIV__Del-Unnamed_53
Caption: Kampala. Of these, 118 comprised our discovery cohort and 89 comprised our extension cohort (**Supplementary Tables 1**)

Genes (12): BLVRA AGFG1 UST ITPR3 PAFAH1B2 FLOT2 MLYCD KRT84 PSD FAT2 SUPT20H ZFP42
Column: NIHMS1607577-supplement-2.xlsx-Supplementary_Table_5b_HIV__Del-Unnamed_54
Caption: Kampala. Of these, 118 comprised our discovery cohort and 89 comprised our extension cohort (**Supplementary Tables 1**)

Genes (12): BPGM CPNE7 POU2AF1 SPATA4 CITED2 GAST KRT85 DNAJB2 CYSLTR2 KIFC1 FGF1 PTEN
Column: NIHMS1607577-supplement-2.xlsx-Supplementary_Table_5b_HIV__Del-Unnamed_55
Caption: Kampala. Of these, 118 comprised our discovery cohort and 89 comprised our extension cohort (**Supplementary Tables 1**)

Genes (12): LTA FZD2 ENPP6 PPP2R1B COG6 ALDH18A1 HTR2B BRAF KRT86 IL17C PDE10A FGFR4
Column: NIHMS1607577-supplement-2.xlsx-Supplementary_Table_5b_HIV__Del-Unnamed_56
Caption: Kampala. Of these, 118 comprised our discovery cohort and 89 comprised our extension cohort (**Supplementary Tables 1**)

Genes (12): LALBA FOXI1 ASB5 ANKRD11 G6PC1 IDH1 RBP4 PTS RAB32 CACNA2D1 LTB NAA16
Column: NIHMS1607577-supplement-2.xlsx-Supplementary_Table_5b_HIV__Del-Unnamed_57
Caption: Kampala. Of these, 118 comprised our discovery cohort and 89 comprised our extension cohort (**Supplementary Tables 1**)

Genes (11): RUBCNL KATNA1 MICB SP110 OSGIN1 FLT4 NELL2 NECTIN1 CALCR RGR KAT2A
Column: NIHMS1607577-supplement-2.xlsx-Supplementary_Table_5b_HIV__Del-Unnamed_58
Caption: Kampala. Of these, 118 comprised our discovery cohort and 89 comprised our extension cohort (**Supplementary Tables 1**)

Genes (12): RDX PROSER1 CALD1 CEP43 SLC11A2 GINS2 SCD IGFBP2 RWDD4 GFAP MLN GABRA1
Column: NIHMS1607577-supplement-2.xlsx-Supplementary_Table_5b_HIV__Del-Unnamed_59
Caption: Kampala. Of these, 118 comprised our discovery cohort and 89 comprised our extension cohort (**Supplementary Tables 1**)

Genes (12): IGFBP5 SFRP5 MOCS1 PRIMPOL CDADC1 GABRA6 GIP CALU RPS25 PCBP2 TRAPPC2L SCAF8
Column: NIHMS1607577-supplement-2.xlsx-Supplementary_Table_5b_HIV__Del-Unnamed_60
Caption: Kampala. Of these, 118 comprised our discovery cohort and 89 comprised our extension cohort (**Supplementary Tables 1**)

Genes (12): GNGT2 PFDN5 GABRB2 TRIML2 TAB2 IHH CAMK2B FBXW4 WWOX MSH5 CAB39L SC5D
Column: NIHMS1607577-supplement-2.xlsx-Supplementary_Table_5b_HIV__Del-Unnamed_61
Caption: Kampala. Of these, 118 comprised our discovery cohort and 89 comprised our extension cohort (**Supplementary Tables 1**)

Genes (12): COG3 SCN2B CXCR1 SASH1 RPL10A CCDC110 BCO1 CCR10 GABRG2 CAPZA2 SLIT1 PFKM
Column: NIHMS1607577-supplement-2.xlsx-Supplementary_Table_5b_HIV__Del-Unnamed_62
Caption: Kampala. Of these, 118 comprised our discovery cohort and 89 comprised our extension cohort (**Supplementary Tables 1**)

Genes (12): GABRP CXCR2 PKP2 CASP2 SYNE1 CYP4V2 TERF2IP SNCG NEU1 SCN4B GRB7 SETDB2
Column: NIHMS1607577-supplement-2.xlsx-Supplementary_Table_5b_HIV__Del-Unnamed_63
Caption: Kampala. Of these, 118 comprised our discovery cohort and 89 comprised our extension cohort (**Supplementary Tables 1**)

Genes (10): CAV1 GRN POU6F1 GDF9 HEBP2 KBTBD7 SDHD NFKBIL1 NECAB2 TAF5
Column: NIHMS1607577-supplement-2.xlsx-Supplementary_Table_5b_HIV__Del-Unnamed_64
Caption: Kampala. Of these, 118 comprised our discovery cohort and 89 comprised our extension cohort (**Supplementary Tables 1**)

Genes (11): CCDC28A KBTBD6 ST3GAL4 TLL2 NFYA CAV2 INHA HCRT GFRA3 KLHDC4 PRKAG1
Column: NIHMS1607577-supplement-2.xlsx-Supplementary_Table_5b_HIV__Del-Unnamed_65
Caption: Kampala. Of these, 118 comprised our discovery cohort and 89 comprised our extension cohort (**Supplementary Tables 1**)

Genes (11): SLN NOTCH4 PRPH STARD13 WNT8B KRIT1 HLF GLRA1 MTHFD1L INPP5D DEF8
Column: NIHMS1607577-supplement-2.xlsx-Supplementary_Table_5b_HIV__Del-Unnamed_66
Caption: Kampala. Of these, 118 comprised our discovery cohort and 89 comprised our extension cohort (**Supplementary Tables 1**)

Genes (12): IRS1 GM2A IPCEF1 BANP EPSTI1 XPNPEP1 SORL1 PBX2 HOXB1 TWF1 TRIML1 CCT6A
Column: NIHMS1607577-supplement-2.xlsx-Supplementary_Table_5b_HIV__Del-Unnamed_67
Caption: Kampala. Of these, 118 comprised our discovery cohort and 89 comprised our extension cohort (**Supplementary Tables 1**)

Genes (11): SRPRA TIAM2 ANKRD37 GRK6 ZDHHC7 HOXB2 RARG CD36 LIPF KCNJ13 PHF1
Column: NIHMS1607577-supplement-2.xlsx-Supplementary_Table_5b_HIV__Del-Unnamed_68
Caption: Kampala. Of these, 118 comprised our discovery cohort and 89 comprised our extension cohort (**Supplementary Tables 1**)

Genes (10): PIM1 ST14 GBF1 HOXB3 CSNK1A1L SEPTIN7 MAP2 GPX3 ABCA4 CENPN
Column: NIHMS1607577-supplement-2.xlsx-Supplementary_Table_5b_HIV__Del-Unnamed_69
Caption: Kampala. Of these, 118 comprised our discovery cohort and 89 comprised our extension cohort (**Supplementary Tables 1**)

Genes (13): GRIA1 ABL2 CDK5 LDB1 FAM216B POU5F1 HOXB4 TAGLN MYL1 CMC2 HELT FBXO5 SCN8A
Column: NIHMS1607577-supplement-2.xlsx-Supplementary_Table_5b_HIV__Del-Unnamed_70
Caption: Kampala. Of these, 118 comprised our discovery cohort and 89 comprised our extension cohort (**Supplementary Tables 1**)

Genes (12): TECTA JPH3 SMARCD1 CDK6 LACC1 PPARD NR3C1 HOXB5 BTRC RGS17 NUCLEOLIN ACADM
Column: NIHMS1607577-supplement-2.xlsx-Supplementary_Table_5b_HIV__Del-Unnamed_71
Caption: Kampala. Of these, 118 comprised our discovery cohort and 89 comprised our extension cohort (**Supplementary Tables 1**)

Paper: PMC7498180 (part 1 of 10)
